Gene lists read by software from the paper's tables and supplementary files (Rummagene). Names were converted to human gene symbols, whatever the organism studied; row order is not kept.

Genes (6): FMOD FN1 FREM1 ID1 MCAT THPO
Column: JHE2022-2130172.nxml--Unnamed_0
Caption: judged to leave the scenario, and the corresponding track is removed from the collection. **Table 1**  Comparative results of Deepsort with other techniquesMOTAMOTPMTMLIDFMFPFNRuntime

Paper: PMC9005306
